Paper: PMC9498575
Source: Rummagene, which extracts columns of genes from supplementary tables. Genes are given as human symbols even where the study used another organism, and not in the table's order.

Column: genes-13-01588.nxml--Mutated_Genes
Caption: ARID2, ATM, BRCA1/2, DAXX, MSH3, MSH6, PALB2, RAD50, RAD51, RB1, SMARCA4, TSC1, and TSC2 (**Table 2**)  Mutations in genes associated with PanNET are knownMetastasesAPCARID2ATMBRCA1BRCA2DAXXMSH3MSH6PALB2RAD50RAD51RB1SETD2SMARCA4TSC1TSC2
Genes (16): ATM MSH6 PALB2 BRCA1 RAD51 RAD50 MSH3 TSC1 APC SMARCA4 SETD2 BRCA2 ARID2 DAXX TSC2 RB1
